Gene lists read by software from the paper's tables and supplementary files (Rummagene). Names were converted to human gene symbols, whatever the organism studied; row order is not kept.

Genes (18): KAT7, DUXA, IFT38, BOLA3, IGHMBP2, H3C7, HEMK2, MIF, H2BC1, ANP32A, ISYNA1, EOGT, ALDH5A1, CSTF2T, GSTZ1, H2AX, L2HGDH, H4C2
Column: NIHMS1762853-supplement-3.xlsx-Table_S2-Unnamed_2
Caption: genes, ~30% were detectably downregulated > 1.3 fold at the mRNA level (Figure 1D; **Table S2**)

Paper: PMC8730336
